Paper: PMC9253833
Gene lists read by software from the paper's tables and supplementary files (Rummagene). Names were converted to human gene symbols, whatever the organism studied; row order is not kept.

Column: mmc2.xlsx-Table_S5-Unnamed_1
Caption: Supplementary data 2
Genes (20): MSTN FOXJ1 IRX1 GABRG2 RPE65 VCAM1 TRIM67 COL28A1 AR L1CAM CPLX2 COL11A1 F2RL1 SYT4 CHGA CHST9 MARCHF4 SNCB SVOP PTPRN

Column: mmc2.xlsx-Table_S8-Unnamed_1
Caption: Supplementary data 2
Genes (30): FTL TF PCBP1 ACSL3 FTH1 MAP1LC3A LPCAT3 VDAC2 SLC40A1 ACSL6 SLC39A14 MAP1LC3B VDAC3 GCLM SAT1 ATG5 TFRC GPX4 SLC7A11 SLC3A2 GSS GCLC ACSL1 TP53 FTMT ALOX15 NCOA4 ATG7 HMOX1 ACSL4

Column: mmc2.xlsx-Table_S9-Unnamed_2
Caption: Supplementary data 2
Genes (90): TNFRSF18 BTLA TNFSF9 HLA-DQA2 HLA-DOA IL10RB TGFBR1 TNFRSF9 TMIGD2 ADORA2A ICOSLG HAVCR2 CXCL12 HLA-DRA TIGIT SIGLEC15 IL2RA TAPBP HHLA2 TAP1 KIR2DL1 HLA-DQB1 TNFRSF17 CD27 HLA-DMB TNFSF13B LGALS9 CD244 IL6 HLA-DMA TNFRSF13B IL6R LAG3 VTCN1 HLA-B TGFB1 ULBP1 HLA-C HLA-E TNFSF15 TNFRSF4 CD40 CD70 HLA-DRB1 RAET1E TNFRSF14 CD80 MICB CD96 TNFSF14 ICOS KLRK1 HLA-DPB1 CD276 CD160 TNFSF13 HLA-G HLA-DQA1 DCX TNFSF18 HLA-DPA1 HLA-DOB CD274 PDCD1 CXCR4 KDR LTA CD28 CTLA4 TAP2 STING1 KLRC1 CD86 ENTPD1 TNFRSF8 CD40LG TNFRSF13C HLA-A HLA-F CD48 PVR CSF1R PDCD1LG2 KIR2DL3 TNFSF4 NT5E IDO1 TNFRSF25 B2M IL10
